Paper: PMC9691333
Gene lists read by software from the paper's tables and supplementary files (Rummagene). Names were converted to human gene symbols, whatever the organism studied; row order is not kept.

Column: JO2022-5435333.pdf-1-Unnamed_6
Genes (6): PROM1 KLF4 POU5F1 CD44 NANOG SOX2
